Source: Rummagene, which extracts columns of genes from supplementary tables. Genes are given as human symbols even where the study used another organism, and not in the table's order.

Genes (18): ACTA2, AEN, BIN1, COL5A2, COX7C, DDIT3, FBXO32, HMGCS1, MGAT4B, MOCOS, MX1, PCSK9, PDE7A, PPP1R15A, SLC3A2, SLPI, SMOX, TRIB3
Column: pone.0178865.s010.xlsx-S6-Symbol
Caption: down-regulated and 1 discordant were common between BEAS-AKT1-E17K and BEAS-shPTEN cells (Fig 1B). See S4–**S6**  List of common DEGs between BEAS-shPTEN and BEAS-AKT1-E17K cells.(XLSX)  Click here for additional data file

Genes (122): ACOX2, ACSS1, ACTA2, AEN, ANGPTL4, ATF3, ATOH8, ATP5MC1, BEX1, BIN1, BMF, C1R, CA2, CA9, CCN2, CCND1, CD14, CDK6, CDKN1A, CFB, CITED2, CKB, CLEC2D, CLIP3, COL5A2, COPG2, COX7C, CPA4, CSF3R, CTSC, CTSZ, CXCL8, CYP4X1, CYSRT1, DAPK1, DDIT3, DIPK1B, DUSP5, EEF1A2, EMP1, EPHA2, ETV4, ETV5, EXOG, FABP5, FBXO32, FSTL1, GADD45A, GDF15, GFOD1, GJA1, GPRC5C, GRAMD2A, HBEGF, HMGCS1, ID1, IER3, IGFBP3, IGFL1, KLHL29, KLK5, KRT14, KRT16, KRT6A, KRT6B, KRT6C, KRT7, KRT80, KRT81, LCE1B, LCN15, LCN2, LHX3, LOX, MARCKS, METRNL, MGAT4B, MOCOS, MPC1, MX1, NISCH, NRCAM, OLR1, PCSK9, PDE5A, PDE7A, PDGFRB, PEG10, PHLDA1, PI3, PID1, PLAC9, PPME1, PPP1R15A, PRICKLE1, PTGES, RBP7, RFTN1, RPS7, RRBP1, S100A2, S100P, SDC4, SERPINA3, SERPINB3, SERPINE2, SGK1, SLC3A2, SLC40A1, SLPI, SMOX, STAT2, TAF15, TGFBR2, TGM2, TNFRSF6B, TNNC1, TRIB3, UCP2, UPP1, VWA5A, WDR19
Column: pone.0178865.s005.xls-Moderated_T-Test_E17K_Vs_beas_c-Symbol
Caption: of results allowed the definition of 3 lists of differentially expressed gene probes (See **S1**)  List of differentially expressed gene probes in BEAS-AKT1-E17K cells.(XLS)  Click here for additional data file

Genes (1361): ABCA1, ABCE1, ABHD14B, ACACA, ACADM, ACADS, ACKR1, ACLY, ACOT11, ACOT4, ACSL3, ACSL4, ACTA2, ACTB, ACTG1, ADAM10, ADAM9, ADAP1, ADCK2, ADCK5, ADGRA3, ADGRG1, ADGRG6, ADGRL2, ADIRF, ADM2, ADNP, ADPRS, ADRM1, AEN, AFF4, AGBL5, AGL, AGO2, AGPS, AHCTF1, AHNAK, AHR, AIP, AIRE, AKAP11, AKNA, AKR1D1, AKR7A2, AKR7A3, ALDH1L1, ALDH2, ALKBH3, ALPP, ANAPC1, ANAPC10, ANAPC11, ANAPC4, ANGPT1, ANKRD17, ANKRD30B, ANKRD50, ANKRD54, ANLN, ANO6, AOX1, AP1G1, AP3D1, AP4E1, AP5S1, APAF1, APBA3, APPBP2, ARFGEF1, ARHGAP11B, ARHGAP22, ARHGEF19, ARHGEF2, ARHGEF35, ARHGEF5, ARID5B, ARL6IP4, ARMCX6, ARPC3, ASB13, ASB8, ASCC2, ASCC3, ASCL2, ASNS, ASPM, ASPSCR1, ASS1, ASXL2, ATF3, ATF4, ATG101, ATM, ATP2A2, ATP2C1, ATP6V0B, ATP6V1C1, ATP6V1E2, ATRAID, AUNIP, AUP1, AXIN1, BAD, BAIAP2, BAIAP2L1, BANP, BAZ1A, BCAS4, BCDIN3D, BCL2L13, BCL3, BEX1, BEX2, BIK, BIN1, BIRC3, BLOC1S6, BLVRB, BLZF1, BMF, BMPR2, BNIP1, BNIP2, BOD1, BRMS1L, BRPF1, BTAF1, BTBD6, BTG2, C18orf54, C19orf33, C1QTNF1, C1orf35, C1orf53, C1orf74, C2CD5, C8orf33, CALM1, CAMK2B, CAMSAP2, CAND1, CANX, CAPRIN1, CARHSP1, CARS1, CATSPER2, CAV1, CBFB, CBL, CBS, CBX3, CBX4, CBX7, CBY1, CCBE1, CCDC14, CCDC174, CCDC24, CCDC34, CCDC50, CCDC51, CCDC77, CCDC90B, CCDC92, CCN1, CCNA1, CCNB1IP1, CCNQ, CCR6, CCSER2, CCT6A, CD47, CDAN1, CDC123, CDC42EP1, CDC45, CDC50A, CDCA4, CDH3, CDKN1A, CDKN2B, CDPF1, CEMIP2, CENPF, CENPM, CENPT, CEP15, CEP19, CEP192, CEP350, CERT1, CES2, CFAP119, CFAP251, CFAP300, CFAP418, CFAP68, CFAP74, CFDP1, CGRRF1, CHAC1, CHAF1B, CHCHD5, CHD9, CHIC2, CHKB, CHLSN, CHRNA5, CIAO3, CIART, CIRBP, CKAP5, CKLF, CLDN12, CLDN7, CLIC3, CLMB, CLPP, CMKLR2, CNOT6, COA8, COL5A2, COMMD7, COMTD1, COQ5, COQ6, COX11, COX4I1, COX7C, COXFA4L2, COXFA4L3, CPD, CPLANE2, CPVL, CRABP2, CRB3, CRCP, CREB1, CRIM1, CRK, CRYL1, CSF2RA, CSNK2A2, CSRP1, CST6, CSTF3, CTH, CTNNBIP1, CTSH, CXADR, CYB5D2, CYBA, CYBRD1, CYP1B1, CYSRT1, CYSTM1, DAPP1, DBNDD2, DCBLD2, DCP2, DCTPP1, DDIT3, DDRGK1, DDX3X, DDX46, DDX51, DEF8, DEFB1, DELE1, DENND1A, DENND2D, DENND4C, DENND5B, DENND6A, DENR, DEPDC1, DGCR6, DGKQ, DHCR7, DHDH, DHRS3, DHX29, DHX36, DHX58, DHX9, DIABLO, DICER1, DKK1, DLAT, DLGAP5, DLK2, DMAP1, DMC1, DMKN, DNAJA1, DNAJB2, DNAJC13, DNAJC17, DNAJC28, DNAL4, DNM1L, DPH5, DPM2, DPP8, DPY19L1, DTNBP1, DTWD2, DUS1L, DUSP12, DUSP14, DUSP19, DUSP22, DUSP3, DUSP5, DVL2, DXO, DYNC2I2, DYNLT1, DYNLT2B, DYRK2, DYRK4, ECI1, ECT2, EDEM2, EDF1, EEF1G, EFCAB14, EFEMP1, EFR3A, EGR1, EHBP1, EID2B, EIF1, EIF2AK2, EIF2AK4, EIF4A1, EIF4EBP1, EIF4G3, ELF3, ELMO3, ELOVL6, ELP5, ELP6, ENAH, ENKD1, EOGT, EPM2AIP1, ERAP2, ERH, ERO1A, ERP29, ETS1, EVI5, EVI5L, EXO5, EXOG, EXOSC1, EYA1, F8A1, FADS2, FAHD2B, FAM117B, FAM120AOS, FAM177A1, FAM20B, FAM217B, FAM234B, FAM241B, FAM24B, FAM53A, FANCE, FANCG, FAR1, FARS2, FARSB, FASN, FAT1, FBN2, FBXL15, FBXO17, FBXO2, FBXO22, FBXO3, FBXO30, FBXO31, FBXO32, FBXO4, FBXO6, FBXW4, FBXW5, FCAR, FDFT1, FDX2, FEM1C, FERMT2, FEZ1, FGB, FGD3, FGFBP1, FGG, FHIP2A, FHL2, FIP1L1, FKBP14, FKBP5, FKTN, FLCN, FLOT1, FMC1, FNBP1L, FNBP4, FOXO1, FOXO3, FRYL, FSD1, FUBP3, FXR1, FZD3, G3BP2, G6PD, GABPA, GABPB2, GADD45A, GALK1, GALNT3, GALT, GAMT, GAS1, GBE1, GCN1, GDF15, GDPD3, GFOD1, GFPT2, GGA1, GINS2, GJA1, GJC1, GLIS3, GMEB2, GNA15, GNAI3, GOLGA8B, GPM6B, GPRIN2, GPS1, GPS2, GPT2, GRIPAP1, GRSF1, GRTP1, GSDMD, GSS, GSTK1, GSTO2, GSTZ1, GTF2F1, GTF2IRD2B, GTPBP2, GXYLT1, H1-0, HAUS4, HAUS8, HAX1, HBEGF, HDDC3, HEATR1, HECTD1, HEG1, HELZ, HERC4, HERPUD1, HES6, HEXIM2, HFE, HIF1A, HINT2, HIPK2, HIRIP3, HK2, HLA-A, HLA-B, HLA-F, HMGB3, HMGCL, HMGCR, HMGCS1, HNRNPA1, HNRNPA2B1, HNRNPA3, HNRNPH1, HNRNPH2, HNRNPH3, HNRNPK, HNRNPR, HNRNPU, HOOK2, HOXB7, HSD17B1, HSD17B4, HSD17B7, HSD17B8, HSP90AA1, HSP90AB1, HSP90B1, HSPA1A, HSPA1B, HSPA5, HSPA8, HSPE1, HSPH1, HYCC2, HYPK, IARS1, IBTK, ICA1, ICMT, IDH2, IDI1, IDNK, IFFO1, IFI27, IFI27L2, IFI35, IFI6, IFRD1, IFT27, IFT43, IFT46, IGFBP3, IGFBP7, IGIP, IL10, IL17RD, IL18, IL20RB, IMP4, INIP, INKA1, INPP5J, INSIG1, INTS12, IPO7, IQCC, IRF7, IRF9, IRS1, IRX2, ISG15, ITFG2, ITGAE, ITGAV, ITGB1, ITIH5, IVNS1ABP, JHY, JOSD1, JUN, KANSL2, KATNAL1, KCNG1, KCNH6, KCNJ16, KCNJ2, KCTD12, KCTD13, KDF1, KHDC1, KIF11, KIF14, KIF20A, KIF20B, KIF5B, KIFC1, KITLG, KLC3, KLF11, KLF2, KLF9, KLHDC9, KLHL24, KLHL8, KMT2E, KNTC1, KPNA2, KPNA3, KRAS, KRCC1, KRT10, KRT23, KRT81, KRTCAP2, LACTB, LAD1, LAMA5, LAMP3, LARP4, LARP6, LBH, LBR, LCMT1, LCN2, LCOR, LDHA, LDLR, LEMD2, LEP, LETMD1, LGALS7, LGTN, LIG1, LILRB1, LILRB3, LIMCH1, LIN7B, LMCD1, LMO4, LMOD3, LMTK3, LNPK, LONP1, LPAR1, LPAR2, LPIN1, LPL, LPP, LPXN, LRBA, LRP8, LRRC28, LRRC45, LRRFIP1, LRTOMT, LSS, LTAP1, LYL1, LYRM4, MACF1, MACROD1, MACROH2A2, MAD1L1, MAD2L2, MAGT1, MAOA, MAP1LC3A, MAP2K4, MAP3K2, MAP3K20, MAP4K3, MAPK13, MAPK1IP1L, MAPKAPK5, MARCKS, MARCKSL1, MARVELD2, MBD4, MBNL1, MBNL2, MBTD1, MCM8, MCMDC2, MDP1, MED10, MED19, MED22, MED27, MED30, MESP1, METTL21A, METTL22, METTL25B, MGAT4B, MGMT, MGST1, MIB2, MID1, MIER1, MIF4GD, MIGA1, MIIP, MINDY1, MKLN1, MMD, MMP28, MN1, MND1, MNS1, MOB4, MOCOS, MON2, MORN4, MPDZ, MPHOSPH9, MPLKIP, MPPE1, MRFAP1L1, MRPL2, MRPL38, MRPL46, MRPL55, MRPS11, MRPS18A, MRPS6, MSH3, MSLN, MSMO1, MSN, MSRB2, MT1A, MT1F, MT1X, MT2A, MTAP, MTHFD1L, MTHFD2, MTMR9, MTREX, MTX3, MUS81, MUTYH, MX1, MXD3, MYCBP2, MYG1, MYH10, MYLIP, MYO9A, MYOF, N4BP2, NAA10, NAA25, NABP2, NAIF1, NAT9, NCAPH2, NCBP2, NCCRP1, NDUFAF2, NDUFS8, NEURL2, NFE2L1, NFIB, NFKBIB, NGF, NIBAN1, NIN, NIPBL, NKIRAS2, NKTR, NLRP8, NLRX1, NME6, NMRAL1, NNMT, NOP53, NOSIP, NOXA1, NPR3, NQO1, NR2C2AP, NRP1, NSDHL, NSMCE1, NSUN5, NTF3, NUBPL, NUDT14, NUDT18, NUP62CL, NUPR1, NXT1, OAS2, OAS3, OASL, OCIAD1, OGA, OGFR, OGT, OPA1, ORAI1, ORC6, OSBPL9, OSR1, OTUD4, OVOL2, OXLD1, P2RX4, P4HTM, PABIR2, PACS2, PAFAH1B1, PAK1, PAK2, PAN3, PANK1, PAPOLA, PARD6A, PARP14, PARP3, PAXBP1, PAXX, PCBD1, PCDHB9, PCK2, PCLAF, PCM1, PCSK9, PCYOX1, PDCD2, PDCD4, PDCD7, PDE4C, PDE4D, PDE7A, PEA15, PEG10, PELI3, PEMT, PEX11B, PEX16, PGAM1, PGLS, PGM3, PHACTR2, PHF1, PHGDH, PHIP, PHLDA1, PHLDA3, PHLDB2, PHYH, PIAS1, PIDD1, PIGP, PIGQ, PIGV, PIK3C2A, PIK3R1, PIP4K2B, PJA2, PKMYT1, PKN1, PLA2G2D, PLAAT4, PLAC9, PLCD1, PLEC, PLEKHA1, PLEKHF1, PLEKHG3, PLEKHG4, PLEKHM2, PLK4, PLOD2, PLPP3, PNKP, PNPO, PNPT1, POFUT1, POGLUT3, POLB, POLD4, POLE3, POLQ, POLR1D, POLR1H, POLR2B, POLR3C, PPA2, PPCS, PPDPF, PPIE, PPM1F, PPM1M, PPOX, PPP1R15A, PPP1R16B, PPP1R35, PPP1R3F, PPP2R3B, PPTC7, PPWD1, PQBP1, PRADC1, PRDM13, PRDX1, PRDX3, PRELID3A, PRIM1, PRKAA1, PRKAB1, PRKCZ, PRKDC, PRKRIP1, PRMT1, PRMT2, PRODH, PRR5, PRRC2C, PRRG2, PRSS16, PRSS23, PRSS8, PSAT1, PSMA1, PSMC2, PSMD1, PSMD12, PSME4, PSMG3, PSPH, PTBP3, PTEN, PTGES, PTGR1, PTGR2, PTP4A1, PTP4A2, PTPN11, PUM1, PURB, PWWP2B, PXDN, PXMP2, PYCARD, PYCR1, PYCR2, RAB17, RAB22A, RAB24, RAB25, RAB2B, RAB32, RAB38, RAB3IL1, RAB8B, RABEPK, RABGGTA, RABL6, RAD21, RAD23A, RAD23B, RAD51AP1, RAD51D, RALY, RAP1GAP, RAPGEF6, RARS1, RASA1, RASSF1, RAX2, RB1, RBCK1, RBM10, RBM12, RBM14, RBM33, RBMS1, RBP1, RCOR2, RDM1, RDX, REEP5, RELL2, RER1, RFC2, RFNG, RHBDL2, RHOBTB3, RHOD, RHOQ, RING1, RMND5B, RNASEH2A, RNF121, RNF135, RNF38, RNF41, RNH1, RO60, ROCK2, ROGDI, RP9, RPL12, RPL36, RPL36AL, RPL39L, RPL7L1, RPL9, RPLP1, RPP21, RPP25L, RPS23, RPS24, RPS29, RPS6KB1, RPUSD3, RRM2, RRP8, RSL24D1, RSRP1, RTL8A, RUSF1, S100A9, S100P, SC5D, SCD, SCNM1, SCYL1, SDC4, SDCBP, SDHAF1, SDR42E1, SDSL, SEC24B, SECISBP2L, SELENOI, SEMA3E, SEMA4D, SENP6, SERBP1, SESN2, SESTD1, SETD2, SETD4, SF3B1, SGF29, SGK1, SGSM3, SH3GLB2, SHCBP1, SHLD1, SHMT2, SHROOM4, SIL1, SIRT5, SIX4, SKIC3, SLC12A2, SLC16A12, SLC16A14, SLC16A3, SLC1A4, SLC1A5, SLC22A15, SLC25A19, SLC25A20, SLC25A25, SLC25A42, SLC25A51, SLC2A9, SLC30A5, SLC30A7, SLC35E1, SLC35H1, SLC38A1, SLC38A2, SLC3A2, SLC41A3, SLC44A4, SLC4A5, SLC4A7, SLC50A1, SLC6A9, SLC7A1, SLC7A6, SLC7A7, SLF2, SLPI, SLX1A, SLX1B, SMAD5, SMAGP, SMARCA1, SMARCA5, SMARCB1, SMC3, SMCO4, SMDT1, SMG1, SMG5, SMIM19, SMOX, SMUG1, SMYD4, SNAPC1, SNTA1, SNX11, SNX15, SNX2, SOCS4, SON, SORBS2, SOWAHC, SP110, SPAST, SPATA20, SPATS2L, SPC25, SPEN, SPINT2, SPIRE2, SPSB2, SPTLC1, SQLE, SRC, SREBF1, SRGN, SRP54, SRSF2, SRSF4, SSNA1, SSTR2, ST14, ST3GAL4, ST6GALNAC2, STAMBP, STAP2, STARD10, STARD13, STC2, STK35, STOM, STOML1, STRN3, STT3B, STX10, STYXL1, SUGP1, SULT1A1, SULT1A3, SULT2B1, SURF1, SURF2, SUZ12, SVEP1, SYBU, SYK, SYNCRIP, SYNJ2BP, SYT8, SYTL1, TACO1, TADA3, TAGLN, TANGO2, TAX1BP1, TBC1D16, TBC1D32, TBL1XR1, TCAF1, TCEA2, TCEA3, TCF25, TCP1, TCTA, TDP1, TDRD1, TEAD4, TEDC2, TESK1, TEX264, TFPI, TFPT, TFRC, TGFBR3, THAP7, THBS1, THUMPD1, THY1, TIA1, TIMM10, TIMM44, TIMP1, TINF2, TLN1, TM4SF1, TM9SF3, TMED10, TMEM106C, TMEM116, TMEM123, TMEM125, TMEM158, TMEM17, TMEM181, TMEM191B, TMEM203, TMEM218, TMEM219, TMEM245, TMEM267, TMEM268, TMEM41B, TMEM42, TMEM62, TMEM79, TMTC1, TNFRSF12A, TNFRSF14, TNFSF14, TNFSF15, TNRC6A, TNRC6B, TOMM20, TOP1MT, TOP2B, TOP6BL, TOPBP1, TP53I13, TPD52L1, TPR, TRAPPC6A, TRAPPC8, TRIB2, TRIB3, TRIM13, TRIM26, TRIM33, TRIM39, TRIM68, TRIOBP, TRMT61A, TSC22D3, TSEN54, TSLIG3C, TSNAX, TSPO, TSSC4, TST, TTC3, TUBB3, TUFT1, TULP4, TXNIP, TXNRD1, U2AF1L4, UAP1L1, UBAP1, UBE2D3, UBE2N, UBIAD1, UBL4A, UBR5, UBXN1, UBXN11, UGCG, UGDH, UPP1, UQCC2, USF2, USO1, USP14, USP24, USP3, USP34, USP48, USP49, USP9X, VAMP3, VCPIP1, VGLL1, VIPAS39, VPS13A, VPS28, VPS37D, VPS41, VPS4A, VPS72, VPS9D1, VWA5A, WAPL, WARS1, WASHC3, WDFY1, WDR13, WDR26, WDR36, WDR54, WDR74, WDR83, WEE1, WHR1, WNK1, WRAP73, WTIP, WWP1, XBP1, XPNPEP3, XPO1, XPO4, XRCC1, XRCC2, XRCC3, XRN1, XTBD1, YARS1, YDJC, YES1, YIF1A, YJU2B, YME1L1, YOD1, YRDC, YTHDF3, ZBTB17, ZBTB33, ZBTB48, ZC3HAV1, ZCWPW1, ZDHHC1, ZFAND1, ZFAND2A, ZFAND2B, ZFAND5, ZFP36L2, ZFPL1, ZFYVE19, ZMAT3, ZMAT5, ZMIZ1, ZMYM4, ZMYND15, ZNF106, ZNF133, ZNF14, ZNF146, ZNF185, ZNF213, ZNF223, ZNF234, ZNF260, ZNF281, ZNF33B, ZNF394, ZNF410, ZNF430, ZNF462, ZNF483, ZNF486, ZNF517, ZNF524, ZNF549, ZNF577, ZNF585A, ZNF593, ZNF598, ZNF627, ZNF652, ZNF672, ZNF682, ZNF688, ZNF69, ZNF76, ZNF775, ZNF786, ZNF821, ZNHIT2, ZNHIT3, ZSCAN18, ZYG11B
Column: pone.0178865.s007.xls-Moderated_T-Test_shPTENvs_Beasc-Symbol
Caption: of results allowed the definition of 3 lists of differentially expressed gene probes (See S1–**S3**)  List of differentially expressed gene probes in BEAS-shPTEN cells.(XLS)  Click here for additional data file

Genes (460): ABCC3, ABTB3, ACBD7, ACOT1, ACOT2, ACSS1, ACTG1, ACTN1, ADGRG1, ADIRF, ADORA1, ADRB2, AFAP1L2, AHNAK2, AKIP1, ALDH3B1, ALKBH7, ALYREF, ANGPT1, ANGPTL4, ANXA1, ANXA8, APOBEC3B, APP, ARHGDIB, ARHGEF3, ARHGEF35, ARMCX1, ARPC3, ARPC5, ATF3, ATG4B, ATOH8, AXIN2, BEX1, BEX3, BGN, BHLHE40, BICD2, BIK, BMF, BNC1, BOLA2, BST2, C1QL1, C1QTNF5, C1R, C1S, C1orf116, C1orf198, CA2, CAMK1, CAMK2B, CAMK2N1, CAP2, CARD10, CCDC106, CCN1, CCN2, CCND1, CCND2, CCNF, CCT7, CD14, CD1D, CD44, CD99L2, CDC25C, CDC50B, CDCA3, CDCA5, CDH1, CDH3, CDK2, CDK6, CDKN1A, CDKN1C, CDKN2A, CDKN2C, CDS1, CENPM, CFAP251, CFD, CHST15, CITED2, CLDN1, CLDN7, CLIP3, CLMB, CMIP, CNTFR, CNTNAP1, COBLL1, COL17A1, COL7A1, CPVL, CRB3, CSF3R, CST6, CXCL8, CXCR4, CYBA, CYBRD1, CYSRT1, DAPK1, DBP, DDR1, DDX10, DDX18, DLL1, DMBT1, DMKN, DPP7, DSG3, DSP, DUSP5, DUSP6, E2F2, EBNA1BP2, EDN1, EFEMP1, EFHD1, EGR1, EIF2A, ELF3, ELMO3, ELOA, EMP3, EPB41L5, EPCAM, EPHA1, EPHA2, EPHB6, ERCC1, ETFB, ETV4, ETV5, EXOG, EXT1, F2RL1, F3, FABP5, FADS2, FASTK, FAT2, FBLIM1, FBLN1, FBLN5, FEN1, FERMT1, FERMT2, FEZ1, FGB, FGFBP1, FGG, FHOD3, FLVCR2, FOS, FOSB, FOSL1, FOXA1, FOXA2, FOXD1, FOXO1, FRAT2, FSD1, FXYD5, GADD45A, GADD45B, GAS1, GCHFR, GDF15, GFOD1, GJA1, GJB3, GLDC, GNL2, GNL3, GOLGA5, GOLGA8B, GOT1, GPATCH4, GPNMB, GPR162, GPX3, GRINA, GSE1, GSTO2, GYPC, HAS3, HBEGF, HCFC1R1, HEG1, HES1, HES2, HMBS, HMGA1, HMOX1, HNRNPA3, HOOK1, HS1BP3, HSPA4, ID1, IER3, IGFBP2, IGFBP3, IGFBP7, IKBKG, IL1A, IL1B, IL20RB, IL6, INPP4B, IRF6, IRF9, IRX3, ITGB2, ITGB4, JAG2, JUN, JUNB, JUP, KCNJ16, KCNK6, KEAP1, KITLG, KLF6, KPNA2, KRT14, KRT19, KRT23, KRT5, KRT6A, KRT6B, KRT6C, KRT7, KRT81, KYNU, LAD1, LAGE3, LAMA3, LAMB3, LAMC2, LBH, LCN2, LIMA1, LIN7B, LIPG, LPL, LRATD2, LYAR, MAD2L1BP, MAL2, MAOA, MAP1LC3A, MAP2, MAP7, MAPK13, MARCKS, MBP, MCM7, MCRS1, MECOM, MED16, MED24, MFGE8, MGARP, MID1, MKX, MLXIPL, MOCS1, MPDU1, MPZL2, MRPL54, MST1R, MT1A, MT1G, MT2A, MXD3, MXRA7, MYC, MYH9, MYLIP, MYO1D, NAPRT, NDRG1, NFKBIZ, NIBAN1, NLGN2, NOL8, NPR3, NRCAM, OGG1, OIP5, OSR1, OVOL2, PAK6, PALM, PCDH18, PCSK1N, PDE4D, PDGFC, PDGFRB, PDGFRL, PDLIM7, PEG10, PHACTR3, PHF3, PHLDA1, PHLDA2, PI3, PLAAT3, PLAC9, PLCH2, PLPP3, PMEPA1, PMP22, PNISR, PNN, POLR1D, PPME1, PPP1R14C, PPP3R1, PRDX2, PRICKLE1, PRKD1, PROM2, PROS1, PRPF6, PRR5, PRRT3, PRSS8, PSMB8, PSMC4, PSRC1, PTGES, PTGS2, RAB17, RAB25, RAB38, RABL6, RAC2, RADX, RAI14, RASIP1, RASSF1, RBM4, RBP1, RBPMS2, RFTN1, RGMA, RGS2, RHOBTB3, RHOD, RIPPLY3, RNF5, ROR2, RP9, RRAGD, RRBP1, RRM2, RSL1D1, RTL8C, S100A14, S100A2, S100P, SACK1H, SDC1, SDC4, SDCBP2, SEC14L2, SERINC2, SERPINB2, SERPINB3, SERPINB5, SERPINE1, SFN, SFRP1, SGK1, SGPP2, SH2D3A, SH3KBP1, SH3PXD2A, SH3RF2, SIX5, SLC16A14, SLC16A5, SLC1A3, SLC2A9, SLC39A3, SLC40A1, SLC47A1, SLC7A5, SMPDL3A, SNAI2, SNCA, SNRPN, SNTB1, SNURF, SOX15, SOX7, SOX9, SPA17, SPATS2L, SPHK1, SPHK2, SPINT2, SPRY4, SPTSSA, SRPX2, SSB, ST14, STEAP3, STK26, STOM, STX11, SURF6, SV2A, SVEP1, SYK, SYTL2, TACC2, TACSTD2, TAX1BP1, TCF20, TGFA, TGFBR3, TGM2, THBS1, TIMP4, TLE2, TMEM158, TMEM40, TMTC1, TNC, TNFAIP3, TNFRSF6B, TNIP1, TNNC1, TNNI2, TP63, TPD52L1, TPM2, TRIB1, TRIP11, TRMT112, TSPAN3, TUBB2B, TXNRD1, U2SURP, UBB, UCP2, UPP1, UTP14A, VWA5A, WDR1, ZFP36, ZMYND8, ZNF462, ZNF750
Column: pone.0178865.s006.xls-Moderated_T-Test_PI3Kvs_Beas_c-Symbol
Caption: List of differentially expressed gene probes in BEAS-PIK3CA-E545K cells.(XLS)  Click here for additional data file

Genes (40): ACSS1, ANGPTL4, ATOH8, C1R, CA2, CCN2, CCND1, CD14, CDK6, CITED2, CLIP3, CSF3R, CXCL8, DAPK1, EPHA2, ETV4, ETV5, FABP5, ID1, IER3, KRT14, KRT6A, KRT6B, KRT6C, KRT7, NRCAM, PDGFRB, PHLDA2, PI3, PPME1, PRICKLE1, RFTN1, RRBP1, S100A2, SERPINB3, SLC40A1, TGM2, TNFRSF6B, TNNC1, UCP2
Column: pone.0178865.s009.xlsx-S5-Symbol
Caption: List of common DEGs between BEAS-PIK3CA-E545K and BEAS-AKT1-E17K cells.(XLSX)  Click here for additional data file

Paper: PMC5491004 (part 2 of 2)
